Paper: PMC7734088
Source: Rummagene, which extracts columns of genes from supplementary tables. Genes are given as human symbols even where the study used another organism, and not in the table's order.

Column: Table_2.xlsx-Sheet_1-Unnamed_4
Caption: were significantly differently methylated following vaccination, when compared to baseline ( Figure 3A , **Supplementary Table 2**)  Click here for additional data file
Genes (10): AAAS, AHR, APOBEC3A_B, BAIAP2L1, CRTAM, LDLRAD4, PMP2, POU6F2, SREK1, ZNF12

Column: Table_4.xlsx-Table_S4_mRNA_day180_responder-gene; Table_4.xlsx-Table_S4_mRNA_day180_responder-hgnc_symbol
Caption: 4A . Some of the genes found to be differentially expressed (adjusted p-value <0.05; **Supplementary Table 4**)  Click here for additional data file
Genes (36): ARPC1B, ARRB2, CCDC14, CD8A, CD8B, CEBPB, CSF2RA, DDHD1, EOMES, GIMAP5, GOLGA8A, GOLM1, GZMK, HPS1, MICU1, MYOF, NBPF26, NLRC3, NMT2, OGT, PSMB3, RALB, RNF144A, RORA, SECTM1, SHTN1, SLC11A1, THEMIS, TLR8, TNFSF13, TSPO, TTC14, VAMP3, VMP1, WLS, WSB2

Column: Table_3.xlsx-Table_S3_mRNA_day14_vs_day0_DE-gene; Table_3.xlsx-Table_S3_mRNA_day14_vs_day0_DE-hgnc_symbol
Caption: 14 significantly differentially expressed (DE) genes (adjusted p-value <0.05 and absolute fold change >1.5; **Supplementary Table 3**)  Click here for additional data file
Genes (14): AZU1, BPI, CAMP, CEACAM6, CEACAM8, CLEC4E, DAAM2, DEFA4, ELANE, LCN2, LTF, OLFM4, TPST1, ZBTB16

Column: Table_5.xlsx-Table_S5_proteins_day180_respon-ensembl_gene_id
Caption: in expression when comparing responders and non-responders at the pre-vaccine baseline (adjusted p-value <0.05; **Supplementary Table 5**)  Click here for additional data file
Genes (224): ABHD14B, ACAT1, ACIN1, ACTB, ACTN1, ACTN2, ACTN3, ADGRE5, ADISSP, AHNAK, AIF1, AIP, AK2, AKR1A1, ALAD, ALDOA, ANP32E, ANXA2, ANXA6, APEX1, APPL1, ARHGAP25, ARHGDIA, ARHGEF2, ARPC1B, ARPC2, ASAP1, ASAP2, ATL3, ATP6V0D1, ATP6V1A, ATP6V1F, CBX3, CCS, CCT6A, CD14, CEMIP2, CNN2, COMT, COPE, CORO7, CORO7-PAM16, CPPED1, CSTF2, CSTF2T, CTSA, CYP4F11, CYP4F12, CYP4F2, CYP4F3, CZIB, DCTN3, DDT, DDTL, DDX39A, DDX39B, DNAJC25-GNG10, DNAJC9, DNM1, DNM2, DNM3, DYNC1H1, DYNC2H1, ELMO1, ELOB, ENO2, ENO3, EPPK1, ETFA, EVI2B, FCN1, FGD3, FKBP1A, FLOT1, FLOT2, FN1, FTH1, FUBP1, FYN, GATD3, GET3, GIMAP7, GLIPR2, GLO1, GNG10, GNG2, GRK2, GRK3, GSTO1, H1-0, HCK, HINT1, HINT2, HMOX2, HNRNPH2, HOOK3, HSD17B10, HSPA2, HSPA8, IFITM1, ILF2, ILF3, IQGAP1, IQGAP2, ITGB2, ITGB5, LAMTOR1, LAMTOR2, LAMTOR3, LASP1, LMAN1, LRRC25, LRRC59, LSM2, LSM8, LTBP1, LYN, LYPLA1, MAPKAPK3, MAPRE1, MDH1, MPST, MSRA, MTHFD1, MVP, MYDGF, MYL6, MYL6B, MYO1G, NCF2, NIPSNAP3A, NQO2, OLFM4, ORM2, P4HB, PAFAH1B2, PAFAH1B3, PARVA, PARVB, PAXX, PECAM1, PFDN5, PGLYRP1, PIP4K2A, PIP4K2B, PITHD1, PLEC, PLEK, POLR2C, PPA1, PPIA, PPIAL4A, PPIAL4E, PPIAL4F, PPP6R1, PRDX5, PRKCSH, PSAP, PSMA5, PSMD1, PTPN7, PTX3, RAB3A, RAB3D, RAB44, RAB5B, RAB5C, RAD21, RAD21L1, RASSF5, RCSD1, RGS19, RPA2, RPA3, RPS6KA1, RUVBL1, S100A10, S100A6, SEC22B, SEPTIN14, SEPTIN7, SF1, SF3A1, SH3BGRL3, SH3GLB1, SMARCC1, SMARCC2, SNAP23, SNRPG, SPTA1, SRC, SRI, SRP14, SRP68, SRSF3, SSB, SSR4, STIM1, STRN, SUB1, SULT1A1, SULT1A2, SULT1A3, SULT1A4, THEMIS2, TLN1, TLN2, TMED9, TOLLIP, TRIM25, TSNAX, TTLL12, TUBA1B, TUBA4A, TUBB, UBQLN1, UFM1, VAT1, VNN2, VTA1, WASF2, YARS1, YES1, ZNF888

Column: Table_5.xlsx-Table_S5_proteins_day180_respon-hgnc_symbol
Caption: in expression when comparing responders and non-responders at the pre-vaccine baseline (adjusted p-value <0.05; **Supplementary Table 5**)  Click here for additional data file
Genes (227): ABHD14B, ACAT1, ACIN1, ACTB, ACTN1, ACTN2, ACTN3, ADGRE5, ADISSP, AHNAK, AIF1, AIP, AK2, AKR1A1, ALAD, ALDOA, ANP32E, ANXA2, ANXA6, APEX1, APPL1, ARHGAP25, ARHGDIA, ARHGEF2, ARPC1B, ARPC2, ASAP1, ASAP2, ATL3, ATP6V0D1, ATP6V1A, ATP6V1F, CBX3, CCS, CCT6A, CD14, CEMIP2, CNN2, COMT, COPE, CORO7, CORO7-PAM16, CPPED1, CSTF2, CSTF2T, CTSA, CYP4F11, CYP4F12, CYP4F2, CYP4F3, CZIB, DCTN3, DDT, DDTL, DDX39A, DDX39B, DNAJC25-GNG10, DNAJC9, DNM1, DNM2, DNM3, DYNC1H1, DYNC2H1, ELMO1, ELOB, ENO2, ENO3, EPPK1, ETFA, EVI2B, FCN1, FGD3, FKBP1A, FLOT1, FLOT2, FN1, FTH1, FUBP1, FYN, GATD3, GET3, GIMAP7, GLIPR2, GLO1, GNG10, GNG2, GRK2, GRK3, GSTO1, H1-0, HCK, HINT1, HINT2, HMOX2, HNRNPH2, HOOK3, HSD17B10, HSPA2, HSPA8, IFITM1, ILF2, ILF3, IQGAP1, IQGAP2, ITGB2, ITGB5, LAMTOR1, LAMTOR2, LAMTOR3, LASP1, LMAN1, LRRC25, LRRC59, LSM2, LSM8, LTBP1, LYN, LYPLA1, MAPKAPK3, MAPRE1, MDH1, MPST, MSRA, MTHFD1, MVP, MYDGF, MYL6, MYL6B, MYO1G, NCF2, NIPSNAP3A, NQO2, OLFM4, ORM2, P4HB, PAFAH1B2, PAFAH1B3, PARVA, PARVB, PAXX, PECAM1, PFDN5, PGLYRP1, PIP4K2A, PIP4K2B, PITHD1, PLEC, PLEK, POLR2C, PPA1, PPIA, PPIAL4A, PPIAL4C, PPIAL4D, PPIAL4E, PPIAL4F, PPP6R1, PRDX5, PRKCSH, PSAP, PSMA5, PSMD1, PTPN7, PTX3, RAB3A, RAB3D, RAB44, RAB5B, RAB5C, RAD21, RAD21L1, RASSF5, RCSD1, RGS19, RPA2, RPA3, RPS6KA1, RUVBL1, S100A10, S100A6, SEC22B, SEPTIN14, SEPTIN7, SF1, SF3A1, SH3BGRL3, SH3GLB1, SMARCC1, SMARCC2, SNAP23, SNRPG, SOD2, SPTA1, SRC, SRI, SRP14, SRP68, SRSF3, SSB, SSR4, STIM1, STRN, SUB1, SULT1A1, SULT1A2, SULT1A3, SULT1A4, THEMIS2, TLN1, TLN2, TMED9, TOLLIP, TRIM25, TSNAX, TTLL12, TUBA1B, TUBA4A, TUBB, UBQLN1, UFM1, VAT1, VNN2, VTA1, WASF2, YARS1, YES1, ZNF888
